Source: Rummagene, which extracts columns of genes from supplementary tables. Genes are given as human symbols even where the study used another organism, and not in the table's order.

Genes (68): ASPM, ATAD2, ATAD5, ATM, ATR, ATRX, BLM, BRCA2, BRIP1, CD274, CDH1, CDKN2A, CENPE, CENPF, COL11A1, COL12A1, COL14A1, COL1A1, COL22A1, COL24A1, COL2A1, COL3A1, COL4A3, COL4A4, COL5A2, COL7A1, DEPDC1, DNA2, E2F8, ERBB2, ERBB3, ERCC2, ERCC6L, FANCM, KIF15, KNTC1, MEN1, MET, MKI67, MSH2, MSH6, MYBL2, NBN, NCAPD3, NDC80, NFE2L2, P3H1, PALB2, PGR, POLE, PRC1, PRKDC, PXDNL, RAD21, RAD51C, RBBP8, REV1, RFC4, RTEL1, SMARCA4, SRC, STIL, TACC3, TP53, TRIP13, TROAP, TTK, WDHD1
Column: Table2.xlsx-female_genes_sig_clusters_score-Gene

Genes (203): ACTB, AGO3, ALB, ANK1, ANK2, ANLN, ARID1B, ASPM, ATAD2, ATAD5, ATM, ATR, ATRX, BLM, BMS1, BRCA1, BRCA2, BRIP1, BUB1, BUB1B, CASP8, CDC6, CDH17, CDKN1A, CDKN2A, CENPE, CENPF, CHAF1A, CLSPN, COL11A1, COL14A1, COL15A1, COL16A1, COL17A1, COL19A1, COL21A1, COL24A1, COL28A1, COL2A1, COL4A1, COL4A3, COL4A4, COL6A3, COL6A5, COL7A1, COLGALT2, CREBBP, DAXX, DBF4, DDX11, DDX24, DICER1, DLGAP5, DNMT1, DNMT3A, DROSHA, E2F8, EP300, ERBB2, ERBB3, ERCC2, ERCC5, ESF1, ESPL1, FANCA, FANCD2, FANCI, FANCM, FASN, FGFR3, FLT3, FOXM1, GATA3, H2BC21, HDAC6, HRAS, HSP90AA1, HSP90AB1, HSPG2, IGF1R, IKBKB, IRS1, ITGA1, ITGA2B, ITGA8, ITGA9, ITGB4, JAK2, KIF14, KIF15, KIF20B, KIF23, KIT, KMT2C, KMT2D, KNTC1, LAMA1, LAMA2, LAMB1, LAMB2, LAMC1, LAMC3, LIG4, LSG1, MCM10, MCM4, MCM8, MDC1, MET, MKI67, MSH2, NASP, NAT10, NBN, NCAPD2, NCOA3, NCOR1, NCOR2, NDC80, NF2, NFASC, NFE2L2, NID1, NID2, NOP14, NOS3, NOTCH2, NRAS, NRCAM, NSUN2, NUMA1, PALB2, PDGFRA, PIK3CA, PLCG1, PLK4, POLA2, POLE, POLQ, POLR1A, PPARG, PPARGC1A, PRKCD, PRKDC, PTCH1, PTEN, PTK2, PXDN, PXDNL, RAD21, RAD54L, RBBP8, RECQL5, REV3L, RICTOR, RPTOR, RTEL1, RUNX1, SCN11A, SCN1A, SCN2A, SCN3A, SCN4A, SCN8A, SETD2, SETX, SIRT1, SMARCA2, SMARCA4, SMC2, SMC4, SMC5, SOS1, SOX2, SPAG5, SPTAN1, SPTB, SPTBN1, SPTBN2, SPTBN4, SPTBN5, SSRP1, STAT1, STAT3, STIL, SYK, TFRC, TGFBR2, TICRR, TIMELESS, TJP1, TNN, TNRC6A, TNRC6B, TNRC6C, TOP2A, TOP3A, TOPBP1, TP53BP1, TPX2, WDHD1, WDR3, ZEB1
Column: Table2.xlsx-male_genes_sig_clusters_score-Gene

Genes (25): ATAD2, ATAD5, ATM, CENPE, CENPF, COL14A1, COL22A1, COL4A3, COL4A4, DNA2, ERBB2, ERCC6L, MEN1, MSH2, NBN, PALB2, PGR, PRKDC, PXDNL, SMARCA4, SRC, STIL, TRIP13, TTK, WDHD1
Column: Table2.xlsx-female_validated_hub_genes-ID; Table2.xlsx-female_validated_hub_genes-Gene

Genes (132): ACTB, AGO3, ANK2, ANLN, ASPM, ATAD2, ATAD5, ATM, ATR, BLM, BRCA1, BRCA2, BRIP1, BUB1, BUB1B, CDC6, CDH17, CDKN1A, CDKN2A, CENPE, CENPF, CHAF1A, CLSPN, COL14A1, COL15A1, COL16A1, COL19A1, COL21A1, COL24A1, COL28A1, COL4A3, COL7A1, DBF4, DDX11, DDX24, DLGAP5, DNMT1, DNMT3A, DROSHA, E2F8, ERBB2, ERBB3, ERCC2, ESPL1, FANCA, FANCD2, FANCI, FANCM, FASN, FGFR3, FLT3, FOXM1, H2BC21, HRAS, HSP90AA1, HSP90AB1, HSPG2, ITGA1, ITGA8, ITGA9, JAK2, KIF14, KIF15, KIF20B, KIF23, KNTC1, LAMA2, LAMB2, LAMC1, LAMC3, LSG1, MCM10, MCM4, MCM8, MKI67, MSH2, NAT10, NBN, NCAPD2, NCOA3, NDC80, NFASC, NOP14, NOTCH2, NRAS, NSUN2, NUMA1, PALB2, PDGFRA, PLK4, POLA2, POLE, POLQ, POLR1A, PPARG, PRKDC, PTCH1, PTK2, RAD21, RAD54L, RBBP8, RECQL5, REV3L, SCN11A, SCN3A, SETX, SMARCA2, SMARCA4, SMC2, SMC4, SPAG5, SPTAN1, SPTB, SPTBN1, SPTBN2, SPTBN4, SSRP1, STAT3, STIL, TFRC, TGFBR2, TICRR, TIMELESS, TJP1, TNRC6B, TNRC6C, TOP2A, TOPBP1, TPX2, WDHD1, WDR3, ZEB1
Column: Table2.xlsx-male_validated_hub_genes-ID

Genes (131): ACTB, AGO3, ANK2, ANLN, ASPM, ATAD2, ATAD5, ATM, ATR, BLM, BRCA1, BRCA2, BRIP1, BUB1, BUB1B, CDC6, CDH17, CDKN1A, CDKN2A, CENPE, CENPF, CHAF1A, CLSPN, COL14A1, COL15A1, COL16A1, COL19A1, COL21A1, COL24A1, COL28A1, COL4A3, COL7A1, DBF4, DDX11, DDX24, DLGAP5, DNMT1, DNMT3A, DROSHA, E2F8, ERBB2, ERBB3, ERCC2, ESPL1, FANCA, FANCD2, FANCI, FANCM, FASN, FGFR3, FLT3, FOXM1, H2BC21, HRAS, HSP90AA1, HSP90AB1, HSPG2, ITGA1, ITGA8, ITGA9, JAK2, KIF14, KIF15, KIF20B, KIF23, KNTC1, LAMA2, LAMB2, LAMC1, LAMC3, LSG1, MCM10, MCM4, MCM8, MKI67, MSH2, NAT10, NBN, NCAPD2, NCOA3, NDC80, NFASC, NOP14, NOTCH2, NRAS, NSUN2, NUMA1, PALB2, PDGFRA, PLK4, POLA2, POLE, POLQ, POLR1A, PPARG, PRKDC, PTCH1, PTK2, RAD21, RAD54L, RBBP8, RECQL5, REV3L, SCN11A, SCN3A, SETX, SMARCA2, SMARCA4, SMC2, SMC4, SPAG5, SPTAN1, SPTB, SPTBN1, SPTBN2, SSRP1, STAT3, STIL, TFRC, TGFBR2, TICRR, TIMELESS, TJP1, TNRC6B, TNRC6C, TOP2A, TOPBP1, TPX2, WDHD1, WDR3, ZEB1
Column: Table2.xlsx-male_validated_hub_genes-Gene

Genes (228): ACTB, AGO3, ALB, ANK1, ANK2, ANLN, ARID1B, ASPM, ATAD2, ATAD5, ATM, ATR, ATRX, BLM, BMS1, BRCA1, BRCA2, BRIP1, BUB1, BUB1B, CASP8, CD274, CDC6, CDH1, CDH17, CDKN1A, CDKN2A, CENPE, CENPF, CHAF1A, CLSPN, COL11A1, COL12A1, COL14A1, COL15A1, COL16A1, COL17A1, COL19A1, COL1A1, COL21A1, COL22A1, COL24A1, COL28A1, COL2A1, COL3A1, COL4A1, COL4A3, COL4A4, COL5A2, COL6A3, COL6A5, COL7A1, COLGALT2, CREBBP, DAXX, DBF4, DDX11, DDX24, DEPDC1, DICER1, DLGAP5, DNA2, DNMT1, DNMT3A, DROSHA, E2F8, EP300, ERBB2, ERBB3, ERCC2, ERCC5, ERCC6L, ESF1, ESPL1, FANCA, FANCD2, FANCI, FANCM, FASN, FGFR3, FLT3, FOXM1, GATA3, H2BC21, HDAC6, HRAS, HSP90AA1, HSP90AB1, HSPG2, IGF1R, IKBKB, IRS1, ITGA1, ITGA2B, ITGA8, ITGA9, ITGB4, JAK2, KIF14, KIF15, KIF20B, KIF23, KIT, KMT2C, KMT2D, KNTC1, LAMA1, LAMA2, LAMB1, LAMB2, LAMC1, LAMC3, LIG4, LSG1, MCM10, MCM4, MCM8, MDC1, MEN1, MET, MKI67, MSH2, MSH6, MYBL2, NASP, NAT10, NBN, NCAPD2, NCAPD3, NCOA3, NCOR1, NCOR2, NDC80, NF2, NFASC, NFE2L2, NID1, NID2, NOP14, NOS3, NOTCH2, NRAS, NRCAM, NSUN2, NUMA1, P3H1, PALB2, PDGFRA, PGR, PIK3CA, PLCG1, PLK4, POLA2, POLE, POLQ, POLR1A, PPARG, PPARGC1A, PRC1, PRKCD, PRKDC, PTCH1, PTEN, PTK2, PXDN, PXDNL, RAD21, RAD51C, RAD54L, RBBP8, RECQL5, REV1, REV3L, RFC4, RICTOR, RPTOR, RTEL1, RUNX1, SCN11A, SCN1A, SCN2A, SCN3A, SCN4A, SCN8A, SETD2, SETX, SIRT1, SMARCA2, SMARCA4, SMC2, SMC4, SMC5, SOS1, SOX2, SPAG5, SPTAN1, SPTB, SPTBN1, SPTBN2, SPTBN4, SPTBN5, SRC, SSRP1, STAT1, STAT3, STIL, SYK, TACC3, TFRC, TGFBR2, TICRR, TIMELESS, TJP1, TNN, TNRC6A, TNRC6B, TNRC6C, TOP2A, TOP3A, TOPBP1, TP53BP1, TPX2, TRIP13, TROAP, TTK, WDHD1, WDR3, ZEB1
Column: Table6.xlsx-Supplementary_Table6_correlati-Gene

Genes (161): ACTB, AGO3, ALB, ANK1, ANK2, ANLN, ARID1B, BMS1, BRCA1, BUB1, BUB1B, CASP8, CDC6, CDH17, CDKN1A, CHAF1A, CLSPN, COL15A1, COL16A1, COL17A1, COL19A1, COL21A1, COL28A1, COL4A1, COL6A3, COL6A5, COLGALT2, CREBBP, DAXX, DBF4, DDX11, DDX24, DICER1, DLGAP5, DNMT1, DNMT3A, DROSHA, EP300, ERCC5, ESF1, ESPL1, FANCA, FANCD2, FANCI, FASN, FGFR3, FLT3, FOXM1, GATA3, H2BC21, HDAC6, HRAS, HSP90AA1, HSP90AB1, HSPG2, IGF1R, IKBKB, IRS1, ITGA1, ITGA2B, ITGA8, ITGA9, ITGB4, JAK2, KIF14, KIF20B, KIF23, KIT, KMT2C, KMT2D, LAMA1, LAMA2, LAMB1, LAMB2, LAMC1, LAMC3, LIG4, LSG1, MCM10, MCM4, MCM8, MDC1, NASP, NAT10, NCAPD2, NCOA3, NCOR1, NCOR2, NF2, NFASC, NID1, NID2, NOP14, NOS3, NOTCH2, NRAS, NRCAM, NSUN2, NUMA1, PDGFRA, PIK3CA, PLCG1, PLK4, POLA2, POLQ, POLR1A, PPARG, PPARGC1A, PRKCD, PTCH1, PTEN, PTK2, PXDN, RAD54L, RECQL5, REV3L, RICTOR, RPTOR, RUNX1, SCN11A, SCN1A, SCN2A, SCN3A, SCN4A, SCN8A, SETD2, SETX, SIRT1, SMARCA2, SMC2, SMC4, SMC5, SOS1, SOX2, SPAG5, SPTAN1, SPTB, SPTBN1, SPTBN2, SPTBN4, SPTBN5, SSRP1, STAT1, STAT3, SYK, TFRC, TGFBR2, TICRR, TIMELESS, TJP1, TNN, TNRC6A, TNRC6B, TNRC6C, TOP2A, TOP3A, TOPBP1, TP53BP1, TPX2, WDR3, ZEB1
Column: Table4.xlsx-male_unique_survival-Gene

Genes (26): CD274, CDH1, COL12A1, COL1A1, COL22A1, COL3A1, COL5A2, DEPDC1, DNA2, ERCC6L, MEN1, MSH6, MYBL2, NCAPD3, P3H1, PGR, PRC1, RAD51C, REV1, RFC4, SRC, TACC3, TP53, TRIP13, TROAP, TTK
Column: Table4.xlsx-female_unique_survival-Gene

Genes (42): ASPM, ATAD2, ATAD5, ATM, ATR, ATRX, BLM, BRCA2, BRIP1, CDKN2A, CENPE, CENPF, COL11A1, COL14A1, COL24A1, COL2A1, COL4A3, COL4A4, COL7A1, E2F8, ERBB2, ERBB3, ERCC2, FANCM, KIF15, KNTC1, MET, MKI67, MSH2, NBN, NDC80, NFE2L2, PALB2, POLE, PRKDC, PXDNL, RAD21, RBBP8, RTEL1, SMARCA4, STIL, WDHD1
Column: Table4.xlsx-common_survival-Gene

Paper: PMC12127366
